Paper: PMC3674779
Gene lists read by software from the paper's tables and supplementary files (Rummagene). Names were converted to human gene symbols, whatever the organism studied; row order is not kept.

Column: nihms-470226.nxml--Id; nihms-470226.pdf-0-F1
Caption: protein was normal. Other biological and clinical findings were in agreement with the DHS diagnosis(**Table 1**)  Clinical and haematological presentation of the 11 Index-CasesF1K1K2K3K4K5K6K7K8F2F3
Genes (7): F2, F3, KRT1, KRT3, KRT4, KRT5, KRT7
